Source: Rummagene, which extracts columns of genes from supplementary tables. Genes are given as human symbols even where the study used another organism, and not in the table's order.

Genes (16): FLT3 DNMT3A NRAS NPM1 MPL BRAF TP53 TET2 EGFR KRAS PIK3CA MGMT IDH1 CEBPA JAK2 PTEN
Column: v1.xml-Table_2-Unnamed_0

Paper: PMC12716363
